Paper: PMC11985008
Gene lists read by software from the paper's tables and supplementary files (Rummagene). Names were converted to human gene symbols, whatever the organism studied; row order is not kept.

Column: mmc1.pdf-2-APC
Genes (19): H3-3A EGFR SMAD2 SETBP1 NFE2L2 CTNNB1 CDKN1A CTCF PPP2R1A FBXW7 NRG1 AKT1 SOX9 NF2 SPOP HRAS RB1 TERT MAP3K4

Column: mmc1.pdf-3-KRAS
Genes (28): HSD3B1 RB1 KDM6A DOT1L MEN1 ATR NKX2-1 GATA6 KMT2A CSF1R FLT1 NSD3 CIC RNF43 HGF KIT SYK TET2 MRE11 KEAP1 MST1R SPEN ERBB3 FUBP1 MAP3K13 BRD4 KEL NSD2
